Paper: PMC5980945
Gene lists read by software from the paper's tables and supplementary files (Rummagene). Names were converted to human gene symbols, whatever the organism studied; row order is not kept.

Column: APJCP-19-529.nxml--Target_genes
Caption: designed with version 3 design primer software and then control at NCBI Blast software (**Table 1**)  Sequence of BIRC1-8 (IAP Family Gene) and ß-Actin Genes PrimersBIRC1RBIRC2BIRC3BIRC4BIRC5BIRC6BIRC7BIRC8ß-actin
Genes (7): BIRC2 BIRC3 BIRC5 BIRC6 BIRC7 NAIP XIAP
